Paper: PMC11490037
Source: Rummagene, which extracts columns of genes from supplementary tables. Genes are given as human symbols even where the study used another organism, and not in the table's order.

Column: 13148_2024_Article_1757.nxml-Table_1-Gene_name
Genes (9): RARA, MGAT3, CPOX, F2RL3, AHRR, PDE1C, PRSS23, GFI1, GPR15
